Paper: PMC13502178
Gene lists read by software from the paper's tables and supplementary files (Rummagene). Names were converted to human gene symbols, whatever the organism studied; row order is not kept.

Column: jciinsight-11-204383-s271.xlsx-scRNAseq-Fig4B_UMAP_CellType-Unnamed_5; jciinsight-11-204383-s271.xlsx-scRNAseq-Fig4C-Source_source_4c_csv
Genes (8): C7, C12orf57, C2, C3, C9, C6, C5, C4A

Column: jciinsight-11-204383-s271.xlsx-scRNAseq-Fig4F_Pathway_DEGs-Source_source_4f_csv
Genes (80): LEF1, FZD6, NOTCH1, TIPARP, TUBA4A, TOX, TIGIT, MAML2, POM121C, CDK9, PMEPA1, GMPS, EGLN3, CDKN1A, SLC2A3, CTBP2, LTA4H, JUN, PDCD1, ALDOC, NUP50, LMNB1, AHR, BACH2, KLF10, LAG3, PSENEN, SMAD7, HKDC1, TCF7, DVL1, SMURF1, AAAS, FADS2, SKP1, GLRX, ITGB2, PFKP, ADD3, FOXO3, TGIF1, HK1, TPR, SMURF2, BMPR2, SHMT2, NUP107, NUP133, FOXO1, SKIL, GSR, GAPDH, ENO2, FURIN, TLE4, SMAD1, SATB1, GPX4, RBX1, SLC2A1, XIAP, GSK3B, NUP85, PYGO2, PPP1R15A, NUP43, SKI, MCM2, ENO1, JUNB, PFKL, PRKACB, RDH11, CTNNB1, WNT1, USO1, NUP160, TLE2, LDHA, SORD

Column: jciinsight-11-204383-s271.xlsx-Fig_6A-RNAseq_Prolif_AhR-Source_Proliferating_eset_list_PCS_Bulk_RNAseq_xlsx_Sheet_AhR; jciinsight-11-204383-s271.xlsx-SFig5_RNAseq_NonProlif_AhR-Source_NonProliferating_eset_list_PCS_bulk_RNAseq_xlsx_Sheet_AhR
Genes (5): CYP1A1, AHR, TIPARP, CYP1B1, AHRR

Column: jciinsight-11-204383-s271.xlsx-Fig_6B-NAseq_NonProlif_FOXP3-Source_NonProliferating_eset_list_PCS_bulk_RNAseq_xlsx_Sheet_FOXP3-Upregulated_Targets
Genes (9): S100A10, RCSD1, RAC2, PSMB8, DUSP4, NHERF1, LRRC8C, NRIP1, PLIN2

Column: jciinsight-11-204383-s271.xlsx-Fig_6C-RNAseq_Prolif_Glycolysis-Source_Proliferating_eset_list_PCS_Bulk_RNAseq_xlsx_Sheet_Glycolysis; jciinsight-11-204383-s271.xlsx-SFig5-RNAseq_NonProlif_Glycoly-Source_NonProliferating_eset_list_PCS_bulk_RNAseq_xlsx_Sheet_Glycolysis
Genes (68): NUP50, PGP, ENO1, NUP93, PPP2CA, ENO3, RAE1, RANBP2, PPP2R1B, PGK1, PPP2R1A, NUP153, GNPDA1, GAPDHS, PKLR, PPP2CB, GNPDA2, NUP62, AAAS, POM121, HK3, PFKFB4, ALDOA, NUP88, PFKM, ENO2, PKM, HK2, NUP85, ALDOC, TPI1, PFKL, NUP160, PFKP, SEH1L, NUP54, PGAM1, SEC13, PGM2L1, PGAM2, NUP98, NUP205, NUP107, GCK, NUP37, TPR, NUP43, NUP214, PRKACA, PFKFB3, PPP2R5D, HK1, GAPDH, BPGM, ADPGK, NUP188, GPI, NUP133, GCKR, NUP155, NUP210, HKDC1, POM121C, NDC1, NUP35, PFKFB1, PFKFB2, PRKACB

Column: jciinsight-11-204383-s271.xlsx-Fig_6D-RNAseq_Prolif_mTOR-Source_Proliferating_eset_list_PCS_Bulk_RNAseq_xlsx_Sheet_mTOR; jciinsight-11-204383-s271.xlsx-SFig5_RNAseq_NonProlif_mTOR-Source_NonProliferating_eset_list_PCS_bulk_RNAseq_xlsx_Sheet_mTOR_Pathway
Genes (46): SHMT2, GMPS, GLRX, HK2, MCM4, NUP205, SLC2A3, PNP, CCNG1, PDK1, TRIB3, TUBG1, GAPDH, SORD, LTA4H, UNG, POLR3G, GBE1, PFKL, RDH11, PGM1, VLDLR, TPI1, ELOVL6, ITGB2, SLC37A4, CTH, PHGDH, CCNF, FDXR, SLC2A1, USO1, IDH1, TUBA4A, AK4, FADS2, ADD3, ENO1, EGLN3, LDHA, BCAT1, PGK1, BUB1, MCM2, P4HA1, GPI

Column: jciinsight-11-204383-s271.xlsx-Fig_6F-RNAseq_Prolif_Wnt-Source_Proliferating_eset_list_PCS_Bulk_RNAseq_xlsx_Sheet_Wnt_Beta-Catenin; jciinsight-11-204383-s271.xlsx-SFig_5_RNAseq_NonProlif_Wnt-Source_NonProliferating_eset_list_PCS_bulk_RNAseq_xlsx_Sheet_Wnt_B-catenin
Genes (26): AXIN1, TCF7, LRP5, WNT1, GSK3B, CTBP2, BTRC, PYGO2, BCL9, FZD9, APC, CTNNB1, LRP6, TLE2, EP300, SATB1, FZD4, FZD8, WT1, FZD5, DVL1, CSNK1A1, FZD1, TLE4, LEF1, FZD6

Column: jciinsight-11-204383-s271.xlsx-Fig_6G-RNAseq_Prolif_Stemness-Source_Proliferating_eset_list_PCS_Bulk_RNAseq_xlsx_Sheet_Stemness; jciinsight-11-204383-s271.xlsx-SFig5_-RNAseq_NonProlif_Stem-Source_NonProliferating_eset_list_PCS_bulk_RNAseq_xlsx_Sheet_Stemness
Genes (6): LEF1, ID3, TCF7, FOXO1, FOXO3, BACH2

Column: jciinsight-11-204383-s271.xlsx-Fig6I_Prolif_Senescence-Source_Proliferating_eset_list_PCS_Bulk_RNAseq_xlsx_Sheet_SASP_Specific
Genes (5): GDF15, IL18, LMNB1, JUN, CD9

Column: jciinsight-11-204383-s271.xlsx-SFig5_RNAseqNonProlif_Notch-Source_NonProliferating_eset_list_PCS_bulk_RNAseq_xlsx_Sheet_Notch_Signaling
Genes (32): DLL1, JAG1, HEYL, RBX1, NOTCH1, FBXW11, DTX2, DTX1, NOTCH2, PRKCA, SAP30, ARRB1, PSEN2, ST3GAL6, KAT2A, WNT2B, MAML2, FZD5, SKP1, APH1A, PSENEN, CCND1, FZD1, DTX4, FZD7, TCF7L2, HES1, LFNG, PPARD, NOTCH3, WNT5A, CUL1

Column: jciinsight-11-204383-s271.xlsx-Sfig5-NAseqNonProlifTregSig-Source_NonProliferating_eset_list_PCS_bulk_RNAseq_xlsx_Sheet_Treg_Signature
Genes (9): CNOT2, NOSIP, LEF1, RORA, RBMS1, LGALS1, S100A10, CTLA4, SMAD7

Column: jciinsight-11-204383-s271.xlsx-SFig5_RNAseq_NonProlif_TGFB-Source_NonProliferating_eset_list_PCS_bulk_RNAseq_xlsx_Sheet_TGF_Beta_Sig_Path; jciinsight-11-204383-s271.xlsx-SFig5-RNAseq_Prolif_TGFBeta-Source_Proliferating_eset_list_PCS_Bulk_RNAseq_xlsx_Sheet_TGF-Beta
Genes (22): CDK9, SMAD7, CTNNB1, THBS1, SMURF2, XIAP, TGIF1, JUNB, CDH1, SKI, BMP2, SMAD1, SERPINE1, APC, KLF10, SKIL, SMURF1, BMPR2, SMAD6, FURIN, PMEPA1, PPP1R15A

Column: jciinsight-11-204383-s271.xlsx-SFig7_Proteomics_Table-Unnamed_1; jciinsight-11-204383-s271.xlsx-SFig7_Proteomics_100vs0_Sig-Unnamed_1
Genes (33): ABAT, ASNS, SQSTM1, SPART, FASN, PYCR1, DHPS, WDR53, GNLY, FCHO1, ACAD8, PCYT1A, ZNF524, PSAT1, MSRB2, GLS, TFRC, TST, SORL1, ERO1A, HMGN5, DNAJC16, TNIP2, TF, ACE, GZMA, CTLA4, SEC23B, CD8A, GNG8, JUN, TRIP6, ACO2
